Gene lists read by software from the paper's tables and supplementary files (Rummagene). Names were converted to human gene symbols, whatever the organism studied; row order is not kept.

Genes (743): HHATL PLD1 STAC NWD2 CLIC1 KLHL14 PKN3 SRPX2 EMP3 DMKN PXDN RGS16 FBN2 CCK CPXM1 PCDHGB4 TAFA1 HYAL2 TRIM67 TPH1 IGFBPL1 DPYSL3 LINGO3 NPNT IGDCC4 DNAJA4 LDLRAP1 MS4A7 STK32B AQP5 FCGR2A KCNH3 ARC IFIT1 BEST1 G0S2 TMEM273 ZFP36 ANGPT2 GABRA1 ASXL3 FCGR1A MYCN ICAM1 TMIE FAT4 KCNS1 TMEM151B PALM3 EDN1 PTER HERC5 N4BP2 IQGAP2 BSN PNPLA3 TMEM176A HAS2 WNT2 MGP STEAP4 H1-2 SYP FAT2 MEIS3 ANKRD34B CRABP2 TRIM59 SCRT2 CFAP100 RXRG GSE1 DDN BHMT2 GALNT9 SP140L NPM2 PRCD PLIN2 NPTXR SLC6A7 SH3RF2 MNDA INSM1 CD300A RUNX1 CH25H LRP2 TIMP1 TMEM176B CFAP65 HAVCR2 ATAT1 MPPED1 C11orf96 SYT4 ISG20 ADAMTSL1 VAMP1 PNOC SPTBN2 ATP1A3 ANLN CLEC2B RAP1GAP2 CDC42EP1 BEX5 CBX2 GRP CD163 SNAI2 ADM MT-ND3 PTCHD4 RBM47 TSPAN15 CARD11 CARNS1 NRN1 L1CAM STAT4 JPT1 IL15RA EZH2 HCK ELOVL7 CAMK1G C5AR1 COL26A1 IGF2BP2 TMEM144 STX1A XAF1 IL1B PCDHAC1 HLA-DPB1 KCNC2 RPE65 TLR5 WNT9A FOXO6 PDYN GPRIN2 SOX12 SCN1B CXADR TUBB2A CERCAM ADGRL4 PDE2A SCN9A MYRF SRGAP1 FAM163B NEUROD2 SYT2 GSN C4orf50 MEX3B HLA-DRA GBP3 LPAR6 HCN1 CCDC40 CCDC184 TRIP10 EEF1A2 PNMA3 KIF21B CELF3 CREG2 TPD52L1 KCNG3 HSPA6 ABI3BP SYN1 C10orf90 SPI1 SYT1 CHORDC1 ST8SIA5 CLMN NUPR1 CUX2 GPR161 DCHS1 RAB15 PCDHA7 DNAH3 THBD TMEM235 GABRA5 COL14A1 CLSTN3 TF MAL2 CDH3 RPRM SERPINE1 PCDHGB7 SUSD2 LHPP CELF4 NECAB1 TMEM125 NFKB2 PVALB SOX11 STYK1 ZIC1 ACSL5 DLX2 DNM1 LRRC10B TUBB3 PLPPR3 NNAT PIK3AP1 PACSIN1 CHD5 IRF1 FGFBP3 SHISA6 ABCA4 FNBP1L LHX6 TGFBI FNDC1 COL9A2 TP53INP2 PCDHA4 S100B ROM1 EPN3 CRYBB1 CACNB3 HSPA1L TNFAIP3 FBN3 DEPP1 PADI2 ATOH8 S100A9 PCDHGB3 TNFAIP2 ST8SIA2 FGD3 CRMP1 GNG11 MDGA1 TNFRSF10D TAFA4 ARL10 VGF LOXL1 AQP3 PRIMA1 CRACD UNC5A FAM241A BAG3 IL1R1 PNP PRSS12 MYH11 MTHFD2 MYH7 CRYM DOK5 NOX5 HSPB1 HLX HAPLN2 PLEKHB1 KLHL1 CDKN1A TNC GRIP1 IGF1 FA2H CNR1 RTN4RL1 NPTX1 DBNDD2 RBM20 VSTM2L MYL3 IGF2 FBLIM1 TMSB15B TNFRSF10A EPCAM CHRM1 RNASE1 CD74 SLC17A7 GPC2 CNDP1 RHOG STC2 SLC16A6 CABP1 GPR4 NEUROD6 RAB3A SERTM1 MAFF HBB PPP1R1B DDO PTPRN SAMD11 HSPA1A SERPINH1 FPR1 CLEC1A SAMD9 CD14 MMP14 SERPINA3 PMP2 C2orf80 KCTD16 PAFAH1B3 CDH9 SLC1A5 EYA4 SCUBE1 LPAR2 PLPPR4 CELF5 GLRA2 IL4R H2AC6 CYP27A1 ENC1 PROS1 CDK18 BACH2 TEKT3 DACT1 ISG15 SDS CASP4 ISLR2 DNAH10 ICAM5 IL17RD ADAMTS1 LRFN2 SYNDIG1L MX2 BHLHE22 RGS9 HMOX1 CYP26A1 EFNA2 TBX18 FABP7 PARVG DCX SV2B FERMT3 SLC5A11 SOSTDC1 RASGRP3 TOP2A TCF7L2 CMTM5 SLC6A4 CNGB3 GRIK3 XKR7 IFI6 MS4A6A ENPP2 TNFRSF12A TRIM58 DNAJB1 SYN2 GPNMB PCP4 SLC2A4 MAPK15 FCGBP COL3A1 PRSS35 CHI3L1 SOD3 SP9 MBP STK31 AKAP5 GABRA3 PENK EGR1 CD93 ARHGEF16 GJC1 C1QL3 PLCXD2 CRYAB ADAMTS9 SOCS3 GINS2 CCBE1 FOS C7 LINGO1 APOL4 SLC16A12 EPHA1 JUP VSNL1 KLHDC8A INHBA SCGN SCN2A PCDHGA11 ANGPTL4 RRAD PI16 SVOP GJC2 PLEKHG2 RGS1 IFITM2 ADAM28 CCR1 NUDT11 C1orf115 POLR2I ZC3H12A FCER1G ALDH1A1 TNNT2 GABRA6 GPR88 RGCC F2R IFI44L HIC1 TREM2 HTR5A SLCO4A1 CACNG3 TRIM73 MKI67 FOSB HLA-DPA1 POSTN PCDHA12 MT-ND2 CLDN1 CBLN4 NFATC2 ADGRG2 LAMC2 NINJ2 CCN1 DPYSL5 GRAMD2A CCKBR ATF3 BMP5 ROS1 GSG1 DCAF4L1 GJB1 RGL3 ANO2 IFI16 GIMAP7 CYB5R2 LRRC63 GADD45B NPAS4 TMC5 F5 CACNG8 NR4A1 TG LNX1 SLC35D2 ANKRD18A CLDN9 ADAM11 GPR6 CASZ1 S100A11 MMP24 DRAXIN ADAMTS7 CAPN3 PLP1 TRH LDAF1 IL18 OGN PROKR2 APOC1 NTSR1 EGR2 PCDH11X SLC39A12 HPN HSPE1 SIAH3 PDPN S1PR5 HLA-DRB1 SCARA5 BST2 LSM11 MOBP SCIN CLCF1 CDK2 RAC3 S100A1 PGM2L1 CASP1 GLDN S100A13 PIR FGF12 PRKAR1B SMIM43 DOK7 TUBA1A SYT7 PDLIM1 PTGS2 MYO16 LDB3 NAT16 SYT5 DLX5 TSPAN18 NT5DC2 SYT13 RNF122 VASH2 ITPKA DLX1 CLMP GABBR2 TUBB2B ENPP6 PNLDC1 NR0B1 C3orf80 YBX1 MN1 SERPINF1 NEFH HCN3 HSPH1 ICOSLG CSRP2 GDA DNAH11 TUBB OLFM1 HPR TMC6 GBP1 FKBP5 SCN3B ST14 LRRC55 GABRE EFCAB12 ATP6V0A4 MAL NEFM EMILIN3 SOX4 STC1 SP100 SNAP25 MCHR1 SLN CCL2 SOWAHC RHPN2 CHGA HLA-F KLK6 HBA2 SLC29A4 GPRIN3 PAIP2B EVI2A IGSF3 IFITM1 PPP1R14A SDK1 PCDHGB6 KCNQ2 EPHX4 PAPPA2 PLLP PLAUR IMPG2 MAST1 RIMBP2 PRKCG MT2A RBP3 ISLR HRH3 BCAS1 HLA-DMA DNAH17 EMP1 PTPN6 MARCHF4 DIRAS2 PLEKHF1 GPR26 NKX6-2 FREM3 CD180 APOD EDNRB MT-ND1 GRIN2B SRRM4 FYB2 NGFR ELOVL1 SLC10A1 RGS14 PAQR6 PDK4 GPRIN1 CD44 PCDHGC4 PCSK2 TM4SF1 FZD2 SNCB RGS4 NQO1 DHRS9 CSMD2 SEMA3B SEPTIN4 CA12 CHRM3 SAMSN1 ULBP1 GIMAP4 GEM PCDHA3 H2AC11 VAV2 PLA1A IFIT3 DOK6 PRLR LPAR1 MBOAT1 TENT5C MEX3A KCNV1 SLC38A11 ERMN SPP1 FXYD3 STXBP2 CAMK2A SLC52A3 MGAM NPBWR1 UNC13A THBS1 PHYHIP TRIM71 CDH22 RAB3B COL13A1 MEF2C VCAM1 SLCO1A2 DRD2 FOXM1 NKIRAS2 SOD2 GPIHBP1 EFNA1 KCNJ6 SLC11A1 WWTR1 SULT4A1 DLEC1 COL6A3 WEE1 EFHD1 PLAAT3 CNTNAP3 TJP3 WFIKKN2 RDH10 BSPRY FCGR3A MCUB QDPR MYO3B COL17A1 NEFL MOG SLA ARX PCDHGA10 EVI2B EYA1 WNT4 LRRC32 TMEM63A HSPA1B RAB27B HILPDA H2AC4 TLR4 TMEM130 SST MLKL GJA4 TNFSF9 GDF10 CBLN3 ABI3 GPR132 SOWAHB PCDHA2 IL32 CFAP157 VANGL2 THOC6 KIF1C STMN2
Column: mmc2.xlsx-Table_S4-Name
Caption: Supplementary data 2

Genes (730): LOXL1 CLSTN3 CCN1 TMC6 DNAH3 CNGB3 PCDHGA10 H1-2 SLC6A7 SOSTDC1 SLC38A11 RGL3 INSM1 PRKCG TNNT2 PCDHA3 SHISA6 C1orf115 EFNA1 PARVG SAMD11 SLC5A11 ADAMTS1 CYB5R2 IL17RD NNAT MS4A6A NECAB1 PXDN SCN9A CNTNAP3 CRYM HAPLN2 CARD11 GLDN GRIP1 CLMN PCDHGB7 DBNDD2 NR4A1 GADD45B HLA-F HPR IGF2BP2 S100A13 CDKN1A ATAT1 PLP1 GEM H2AC11 ABI3 GPC2 STK32B AQP3 PLCXD2 JPT1 CNDP1 DNAH11 SOWAHC CD74 SYN1 GPRIN1 COL26A1 CH25H NWD2 TMEM63A CELF5 ROM1 POLR2I ADAMTSL1 KCNS1 MBP ARX MOG EPHA1 TLR4 KCNG3 WNT9A ICAM5 HSPA1B IGDCC4 NPTXR CHRM3 STEAP4 RPE65 LRRC10B PDLIM1 MYO3B FZD2 TRIM71 KLHL1 DMKN CBLN3 DOK7 GIMAP4 CBX2 MARCHF4 PNMA3 GPR6 LHX6 TAFA1 IGFBPL1 SLC11A1 HCK MYH7 PVALB PKN3 PLPPR3 STX1A MAPK15 MYL3 TOP2A SCUBE1 CLEC1A BST2 TPD52L1 PAPPA2 ADAM11 HILPDA ATP1A3 THBD IL15RA TREM2 RGS14 CASZ1 LSM11 IFI16 TG PDYN ENPP6 TMEM125 UNC5A ARHGEF16 HSPA1L TSPAN18 TLR5 EEF1A2 TNFRSF10A CCL2 IL32 TNFAIP2 RGS16 IGF1 YBX1 SYT2 SOWAHB KCNC2 CYP26A1 SPI1 BHMT2 EMILIN3 S100A1 CHI3L1 MEF2C MMP14 PLEKHB1 ISLR2 CACNG8 NPNT CABP1 LPAR6 PLD1 DCAF4L1 SCRT2 TJP3 EPHX4 ADM ALDH1A1 SYT13 SNCB DRD2 IFITM1 EGR1 MYO16 APOD ITPKA HSPA1A XAF1 PRKAR1B TUBB3 CRABP2 DCHS1 NTSR1 GABRA6 COL3A1 NEFH BACH2 CLIC1 HHATL PCDHGB6 SCGN CRYAB PLAAT3 TRIM73 PDE2A SNAP25 F2R KCNJ6 CRMP1 DHRS9 DDN GPR88 RGS4 DOK6 SERPINH1 CDK18 FAM163B ANKRD18A AKAP5 LAMC2 CAMK1G EMP1 TSPAN15 PLAUR PCDHA2 FBN3 S100A9 TNFSF9 TRIM59 CLEC2B TMEM130 LPAR1 HLA-DMA TNFRSF10D CHORDC1 PTGS2 ST14 DIRAS2 PTPN6 KLHL14 SP100 CDH22 HSPH1 PLEKHF1 NEUROD6 ATP6V0A4 BCAS1 CDH3 OGN SCARA5 THOC6 CLDN9 SDS RNASE1 PCDHGB3 NUDT11 ISG20 RHOG ANLN MEX3A ZC3H12A FOXO6 PAFAH1B3 PAIP2B SERTM1 ICOSLG JUP RRAD SYNDIG1L COL9A2 STC1 ROS1 CHGA SYT1 CERCAM SYN2 SLC10A1 BEST1 KIF1C L1CAM TM4SF1 SOCS3 MNDA WNT2 STYK1 NAT16 ASXL3 DLX1 SRRM4 PI16 TP53INP2 LINGO3 SLA LNX1 CARNS1 ANGPTL4 SCN1B GSG1 MYCN SOX12 KIF21B VANGL2 FBN2 VAV2 DNAJB1 HRH3 HCN1 FXYD3 HLX RPRM PCSK2 IFIT3 FCGR1A TGFBI CAPN3 CA12 FOS SLC17A7 DPYSL5 HLA-DRA ADAM28 SYT7 PACSIN1 TEKT3 PNP PCDHA7 MS4A7 TMIE EYA1 GPRIN2 GPR4 DPYSL3 GDA LPAR2 N4BP2 GNG11 MMP24 IRF1 LRRC63 RAP1GAP2 HYAL2 FPR1 SH3RF2 TUBB PCDHGC4 EVI2B H2AC6 HSPB1 SLCO4A1 GPNMB IFI6 PROS1 IL18 PLIN2 VASH2 PNPLA3 EMP3 LHPP MCUB CD14 CREG2 RIMBP2 ADAMTS7 LINGO1 HAS2 COL14A1 TRH RAB27B TMEM151B MEX3B EYA4 TPH1 ENPP2 PAQR6 FABP7 MKI67 PRIMA1 GRIK3 PNLDC1 EFNA2 GPR26 GABRE DACT1 CSMD2 TBX18 TIMP1 STC2 PLLP PNOC PCDHA12 CASP4 RAB3B SYT5 C11orf96 NR0B1 EDNRB NKX6-2 MEIS3 ANGPT2 CCKBR PALM3 STK31 NFKB2 CELF4 PTCHD4 FGF12 GLRA2 HBA2 COL6A3 DCX STAC CLDN1 CUX2 HLA-DPA1 SULT4A1 FYB2 C5AR1 BMP5 MAFF PRCD TUBB2A COL13A1 GJB1 ATF3 NT5DC2 SLCO1A2 CCR1 WFIKKN2 PCDHAC1 INHBA PRSS12 HLA-DPB1 SIAH3 CXADR IL1B WNT4 NKIRAS2 CRACD SOX4 PPP1R14A DLX2 MAST1 CYP27A1 VSTM2L EPCAM MYH11 APOC1 RGS1 PCDHA4 ANKRD34B FOXM1 IFIT1 EVI2A ZFP36 MAL TNFRSF12A TRIM58 MPPED1 ABCA4 SRGAP1 BSN G0S2 SAMD9 KCTD16 ERMN BSPRY CDK2 KLK6 GPRIN3 GABRA5 BHLHE22 ST8SIA2 DLEC1 RGCC SP140L C4orf50 ELOVL7 PCDH11X ARL10 SUSD2 IQGAP2 LRFN2 SAMSN1 POSTN VSNL1 FNBP1L IL4R BEX5 TAFA4 RAB15 ISLR CHD5 IGSF3 NQO1 STAT4 BAG3 DOK5 CSRP2 SLC29A4 VCAM1 PDPN GPR132 SPP1 EDN1 COL17A1 CCK C7 ADAMTS9 THBS1 FKBP5 UNC13A MT2A PIK3AP1 TNC CACNB3 TCF7L2 LDLRAP1 QDPR CD93 SDK1 PRLR STXBP2 CAMK2A MLKL FBLIM1 FOSB SVOP PCDHGA11 RGS9 CNR1 FAT4 SLN CD300A PMP2 TMEM235 C3orf80 TMEM176B CCDC184 TUBA1A STMN2 SERPINF1 SST TNFAIP3 PADI2 FGD3 DNAJA4 FERMT3 SERPINE1 HPN XKR7 RDH10 S100A11 SLC1A5 MBOAT1 CDC42EP1 CELF3 MAL2 MDGA1 HAVCR2 TENT5C DRAXIN CPXM1 TUBB2B DDO CBLN4 TF HTR5A F5 PTER C1QL3 CCBE1 HMOX1 LRP2 HIC1 TMSB15B FREM3 SYT4 NPTX1 NPAS4 FCER1G SCN2A ABI3BP GRP KLHDC8A NFATC2 CLMP HBB DLX5 PENK DNAH10 IL1R1 TRIM67 SV2B RBM20 IFITM2 NEUROD2 FGFBP3 KCNH3 RAB3A NRN1 CLCF1 PCP4 S100B RAC3 DNAH17 PCDHGB4 RHPN2 GPR161 KCNV1 AQP5 SOD3 SCIN GJC1 ADGRG2 PROKR2 HLA-DRB1 HCN3 MOBP CFAP157 WEE1 PHF24 SLC2A4 C2orf80 CRYBB1 SERPINA3 OLFM1 SCN3B PDK4 SLC16A12 FCGR2A TMEM144 ANO2 GINS2 C10orf90 DNM1 TMEM176A EFHD1 ENC1 MCHR1 NGFR PLEKHG2 RBM47 PHYHIP IGF2 FA2H SLC39A12 MX2 CD180 RUNX1 PPP1R1B GABBR2 SOX11 FNDC1 ISG15 HSPE1 PTPRN CHRM1 NUPR1 SEPTIN4 SLC6A4 ICAM1 CCDC40 FCGR3A NINJ2 LRRC55 RASGRP3 PGM2L1 SLC16A6 GRAMD2A FAT2 FAM241A CFAP65 LDAF1 SMIM43 CACNG3 ATOH8 ELOVL1 HERC5 ACSL5 ARC EGR2 GJA4 TMC5 MTHFD2 MGP PIR DEPP1 SEMA3B PLA1A CMTM5 SLC52A3 RNF122 EZH2 CD163 GABRA3 VGF HSPA6 ADGRL4 CDH9 VAMP1 GJC2 MYRF ULBP1 KCNQ2 RTN4RL1 EFCAB12 CFAP100 WWTR1 IFI44L GIMAP7 SPTBN2 GALNT9 MGAM GBP1 TMEM273 IMPG2 SYP NPM2 ZIC1 TRIP10 MN1 SP9 GBP3 PRSS35 LDB3 EPN3 RXRG NEFM SRPX2 APOL4 CD44 ST8SIA5 S1PR5 LRRC32 GABRA1 SLC35D2 PLPPR4 GSN SNAI2 CASP1
Column: mmc2.xlsx-Table_S4-ENSG_id
Caption: Supplementary data 2

Paper: PMC8280514 (part 2 of 2)
